Paper: PMC4637320
Gene lists read by software from the paper's tables and supplementary files (Rummagene). Names were converted to human gene symbols, whatever the organism studied; row order is not kept.

Column: oncotarget-06-19780.nxml--Gene
Caption: that were ranked by the network algorithm with a P value < 0.05 (Table **3**)  Prioritization of Chromosome 22 genes by network and NF2 gene co-expression analysesSymbolEP300HIRAMN1SGSM3SUSD2SREBF2RASD2LZTR1
Genes (25): ADSL, ASCC2, ATXN10, DGCR2, DRG1, EIF3D, EIF3L, EIF4ENIF1, FCHSD2, ITPK1, MIEF1, MTHFD1, MTMR3, NDUFA6, NOL12, PITPNB, RPS19BP1, SAMM50, SRRD, TCF20, THOC5, TTC38, TTLL12, UBE2L3, UFD1

Column: oncotarget-06-19780.nxml--Unnamed_0
Genes (8): EP300, HIRA, LZTR1, MN1, RASD2, SGSM3, SREBF2, SUSD2
